Paper: PMC11178546
Gene lists read by software from the paper's tables and supplementary files (Rummagene). Names were converted to human gene symbols, whatever the organism studied; row order is not kept.

Column: jci-134-176355-s239.pdf-0-qPCR_primers
Genes (19): CLEC11A, TMED3, LAMC2, GGA1, LOXL2, SERPINE2, GET3, GOLGA4, GGH, GOLIM4, BAG6, UBL4A, GET4, ATP2C1, FBLN1, APP, RBFOX2, GABBR1, HTRA1

Column: jci-134-176355-s240.xlsx-Fig_S9C-Fig_S9C
Genes (7): GOLGA4, UBL4A, TMED3, GET4, GGA1, BAG6, GET3

Column: jci-134-176355-s240.xlsx-Fig_S11G-Fig_S11G
Genes (1634): SERBP1, STK25, KEAP1, UBE2N, PLPBP, CANX, LSM2, DHX15, XPO5, TACC3, RPS26, NAE1, EIF2B4, DNAJC8, PSME1, MUC19, GPC1, RPS24, SNX5, LFNG, HRAS, TUBB1, PXDN, CYB5R2, PRDX3, PPP2R1A, WASF2, TXNDC5, PSMD12, TXNL1, TKT, C1R, PREP, PTMS, NID1, DNAJC2, ATG4B, DDI2, NLE1, PA2G4, RAB5C, NAMPT, NSFL1C, NUDT5, ATP8B4, CPN1, CSE1L, CCDC6, RPS16, SF3B6, GALNT2, G6PD, HNRNPH3, ENO2, SPTBN1, ALB, CHMP2A, PSMD7, APIP, JUP, TP53I3, FUCA2, SEMA7A, UPF1, LDHB, LAMC1, ATP1A1, IMPDH2, SLC3A2, ACTA1, HLA-A, FBLN2, RAB6A, PSMD1, RAB1B, HSPA4, MAGEA4, SLC4A1AP, LSM12, HSPH1, DHX9, PITPNB, PDAP1, NIT2, TRMT6, EIF4B, SERPINA7, WIF1, MATR3, AKR1C2, PPT1, EFHD2, HNRNPC, MTAP, CCT2, KPNA3, PSMC5, CUL3, RPS18, GBA1, AARS1, PPP1CC, ATP1B1, HSPA5, IGFBP7, XPOT, PTMA, PKD1, HDGF, PPIL4, RAP1B, PCBP1, SSB, GSTP1, EEF1D, CRABP2, CCT4, DAG1, GRB2, TIMP2, CIAPIN1, SBDS, IST1, CHMP5, SF3B1, LUC7L2, PSMD13, BCHE, LUM, MDK, MACF1, RPL30, ALCAM, LTBP3, TARS1, HNRNPA1, TXNDC16, FUBP1, RPL38, LRBA, RPL23, HUWE1, IAH1, BTF3L4, VPS26B, ARPC2, PPIH, NONO, PAWR, RPL26, NCAPG, TF, RAB7A, SNX2, FDPS, ERO1A, PPP5C, ESD, RPS27, WDR77, EIPR1, DNAJA2, HMGCS1, H2BC21, GBE1, ASNS, NUTF2, RPS3, CPD, DCXR, VARS1, POSTN, PSMA2, PRPSAP2, RPS17, MCM5, MFGE8, IDE, CAPZA1, GSPT1, TGFBI, SORT1, PPA1, SRSF2, STAT3, NRCAM, EIF3I, SH3GL1, XPO1, RPRD1B, PSMC3, COPS8, ADPRS, TTN, CANT1, HNRNPH1, OTUD6B, CDK6, YWHAB, SPOCK1, SPAG9, GNPNAT1, SF1, PTPRD, RPS15A, EZR, EML4, PAK1, KRT5, SNRPA, PRKDC, RPL3, ARPC5, SMAP2, UBA2, COPS7A, ALYREF, NPM1, PSMA1, NARS1, COCH, PPP4R3A, CENPE, SMC4, UNC45A, HLA-C, NAA15, PRDX1, SYNE2, KRT6B, TWSG1, TUBB4A, DPP9, BKGD, DDX39B, COPB2, PHF6, THBS4, MYOF, ADAMTSL1, MFAP2, FEN1, IPO9, ELAVL1, SERPINH1, KRT78, HNRNPUL2, EIF3M, PURA, ACTR1A, AP2M1, ZNF706, ST13, CTSD, TRA2B, SND1, TTLL12, KPNA4, DUT, ZC3H11B, ITIH3, DNAJB1, PFAS, RPA2, IPO13, CSTF1, ALDOA, TSPAN14, B4GALT1, RUVBL2, JCHAIN, PNPO, STUB1, ALDH9A1, PACSIN2, HNRNPA3, BCCIP, GTF2F1, SEPTIN6, TMEM132A, PAM, HK1, CES1, TWF1, ARPC3, SNRPE, PURB, RPL7A, PHPT1, GLTP, CST1, DPYSL2, C3, NOMO2, GALNT7, TNFRSF11B, SEMA3G, DCUN1D1, PPP2CA, KRT10, PSME2, RPLP0, BMP7, GLRX3, PSME3, PHF5A, MCM2, UBA3, APLP2, CBX5, CTNNA1, NAP1L1, RPL36AL, FABP5, CTHRC1, DDX3X, DDX19A, PLG, CORO1B, KIAA1614, PGM3, NUDCD2, STAMBP, PTPRF, COL1A2, TMPO, RAP1GDS1, SRSF9, PZP, XPO7, STC2, PFDN2, LMNB1, NACA, YWHAQ, EIF4A3, GC, HNRNPF, PBK, HSPBP1, PRMT5, HSP90AA1, RPL27A, NAA25, OLA1, SEPTIN9, AK2, KRT18, LDHA, USO1, PLS3, H2AC20, LMBRD2, AMPD2, CTNNB1, MOB1A, GANAB, CFL1, PAIP1, CDC37, GAPDH, SPINT2, EEF1A1, ATP6V1B2, ALS2, EXTL2, MPO, LTA4H, EXOSC2, ALDH1A1, RTRAF, MED13L, HYOU1, VTN, MUC16, PTBP1, SF3B3, ERP29, SRRT, SFN, CBX3, KRT19, CAPRIN1, STIP1, UBE2L3, PEPD, MCM7, PLOD1, THBS1, FHL1, NSUN2, ETF1, TNS3, GPS1, XXYLT1, PYGL, CDH2, RPA1, CPNE3, PDIA6, RPL15, MSH2, DSC1, SLC2A1, PSME3IP1, GGCT, SRM, KYAT3, DDX42, LACRT, TPM1, RPSA, HPRT1, USP9X, RNPEP, YBX1, CCBE1, TCP1, NAA10, HGFAC, FLNA, NUDT16L1, HMGB1, TES, GART, NAPA, PAK2, TTYH3, DDX5, THUMPD1, BUB3, GDF11, ADGRL1, LMO7, ANK1, HRNR, PLAU, F13A1, DSP, RBP1, PSMB4, CCDC186, SRSF1, PDIA4, FSIP2, RDX, RPL11, TCEA1, PSMB2, EIF4G1, PPAT, F10, AHCYL1, TXNDC17, REXO2, SDCBP, LRRC47, HSP90AB1, GPR50, SF3A1, CCAR1, LTF, METAP2, ADGRG1, ARHGAP1, PGLS, EIF5B, COTL1, ACAA2, DSC3, ITIH1, ABHD14B, AIMP2, MEMO1, CD109, DCPH1, VIM, PRPS2, ACTR2, COL6A1, PSMA4, GM2A, RB1, SSRP1, TK1, COPS7B, ARIH1, GFRA3, RAB8A, CDV3, MARF1, DHPS, RPL22, HSPA8, AP1G1, IGSF8, TINAGL1, CUL1, BTF3, CSN1S1, NAPRT, TFRC, PDXP, H2BC14, DLGAP4, TXLNA, VCAN, DIAPH1, ADAM19, NAGK, DTYMK, CARM1, PRRC2C, NRP1, LMNA, USP39, C9, KMT2A, SUPT5H, PGK1, SEPTIN8, COPA, AGRN, RBM12, CPSF6, DCTN2, ADAMTSL2, INHBB, PFDN1, ITIH2, HAT1, APP, TBCA, ARHGEF5, VPS37D, TWF2, GMPS, ADH5, MDH2, KPNA2, DDX41, ALDH3A1, LAMC2, DLG1, ACTL6A, ADSL, IPO5, ANXA3, STRAP, PLRG1, ME1, UBE2K, CLUH, SEPTIN7, HSPB1, LRP1, IGFBPL1, DCTN4, TBCD, LAP3, SSBP1, GFPT1, RPS7, RPL19, PSMD5, FARSA, SMOC2, PRDX6, CBR1, SERPINF2, LMAN2, BLTP2, COPS3, YWHAH, LUC7L, HSPA1B, AAMP, EIF2B3, SAFB, HNRNPK, EXT2, CCAR2, AHSA1, JMJD6, IRGQ, PPP1R14B, TMA7, STAT1, PDCD5, PSMG3, UBXN7, DFFA, TPM3, CST4, ABCA7, FLII, PRDX2, MAP7, UFD1, HPX, EIF1AX, WDR1, ELAC2, PDGFC, CAPN1, EIF2B2, CNN3, NECAP2, TPI1, PEBP1, GNB1, PALD1, RANBP1, NIF3L1, APEX1, GNS, PPP1CA, RPS19, CCL2, UFC1, NRDC, GABARAPL2, CDK2, ARPC1B, EEF1G, FN3K, LYPLAL1, LCMT1, TIPRL, ANP32E, GET3, FAH, EFTUD2, MIX23, UBE2I, ANXA2, SLTM, MGAT5, NUDT2, PLS1, IGFBP3, API5, ARCN1, CHL1, SAP30BP, KBTBD8, SNX3, GCNT1, PRMT1, NOLC1, GOLIM4, NME2, TKFC, PRKCSH, MESD, PVR, HDAC2, HSPD1, CIAO1, MAP1LC3B, FKBP1A, ANKRD35, PSMB7, ADSS2, SART1, MTDH, HMGN5, TNPO3, USP5, CDH1, KRT16, URI1, ENOPH1, EIF4A1, OAF, CHST6, NUDT21, RPS21, PRPF19, CHMP4B, UBXN1, KRT6A, RBBP7, NPTX2, RPL12, GANC, CAD, CAMK2B, SARNP, AAR2, YWHAG, LACTB2, TALDO1, RPL29, RPS3A, APC, HMGB2, MAPK14, DTD1, DUSP3, ARHGDIA, KIF5B, RPL14, SERPINA10, CRISPLD1, SET, CBS, HSPA14, TIMP1, DSTN, EIF5A, PTPRK, B4GAT1, ACIN1, PPP4C, RPL21, UBR4, CTTN, PDE5A, AMY1A, MYDGF, RAN, FN1, RACK1, KHSRP, SEPTIN10, RPS9, PRG4, SERPINI1, ADA, APOE, ECI1, MVB12A, AKR1B1, PPID, UBA1, SNX17, GLUD1, FGF19, BPNT1, FARSB, PSMD6, CHST14, NUCB2, CSRP2, PLOD3, SRP9, DDX6, PRKACA, DAZAP1, ILF3, RPS28, POFUT1, HS6ST1, CWC15, YKT6, RRP9, DDX21, PPIB, CS, CACHD1, SF3A3, RPS14, AKR7A2, LSR, CASP7, FBLN1, RPL24, ERP44, LARP1, NAA50, DSC2, CD81, BLVRA, LASP1, MATN2, CUL4B, MYH9, SHH, CLU, PPIL3, DPYSL3, PSMB10, MANF, DNAJA1, BLMH, COMP, YARS1, DBR1, FKBP3, KHDRBS1, VWA2, TLN1, FTH1, PCMT1, CEMIP, RAB14, SRSF6, ATP1B3, CAP1, SNX27, SMS, ENO3, RAB1A, DSG1, TRIM16, MCTS1, HIKESHI, PIR, RPS4X, ANP32B, HMGA1, DDT, RAB2A, RRAGC, ERVMER34-1, IDH1, HMGN2, VCP, MELTF, MAP4, ACTB, GSR, RPL31, DCTN3, TGFB2, CADM4, NUCKS1, SERPINE2, HNRNPL, VTA1, RPS23, LGALS3, BSG, SPINT1, IGF2R, SEC13, COASY, DNAJC9, CPE, GPC4, PTPRE, FERMT2, PSMD14, LMNB2, QSOX2, PSMD4, WASHC2C, CHORDC1, ADAMTS19, AOC1, SZRD1, FGFRL1, RPS5, PAICS, GLO1, ANKFY1, GSTO1, PSMB9, PTPRS, PPP1CB, CA8, MMP11, MARS1, SORD, CSTF3, RTCB, RBM3, MAT2A, CYRIB, RAB11A, NOTUM, PTPRZ1, POLR2G, SCLY, ATP6V1G2, TAF15, NDRG3, PENK, NPLOC4, UCHL1, NMD3, LANCL1, H1-4, DNMT1, DNM2, RNASET2, HARS1, NEK9, XRCC6, CORO1C, ST6GAL1, RPLP2, SRP14, SF3B2, PSMC1, VAT1, PFDN6, LRRTM1, RRAGA, PSMB1, CCDC124, ACBD3, LTBP1, QSOX1, RPL10A, RNMT, FLNB, SF3A2, CNBP, PPP2R2A, PRKAR1A, SEC24A, FBXO22, TPD52, PABPC4, CHID1, TAGLN2, PSMC4, APEH, PTPRG, SMC3, FLG2, VCL, FXR1, FBN2, TNPO1, PDIA5, PTGES3, MRE11, NCAPD2, SGTA, NUP43, CALU, ILF2, G3BP2, PRSS23, RPS12, ZFR, PAFAH1B1, RPL7, METAP1, DHX36, APOB, ECH1, SNRPD1, MRTO4, EXOSC4, CFL2, GFUS, EXT1, THYN1, XYLT2, SUPT16H, LAMA5, NEK11, NCBP1, HNRNPA0, EPRS1, NME1, CD44, PDGFD, MCM6, PQBP1, ACTG1, MMP2, GNAI2, TRIM25, PTGR1, PRDX4, IGFBP2, NPEPL1, ALDH2, XRCC5, CADM1, RPL35, HMCN1, NHLRC2, TUBA1C, NPEPPS, HNRNPDL, MST1, SAFB2, CNN2, RPL6, ACTR3, LRRC59, SYNE1, PSMB6, EWSR1, SFPQ, SRSF3, PARK7, CLIC1, PSMD11, ARPC1A, TSLIG3B, PSMC2, PGAM1, PDCD10, GEMIN5, DNAH3, CARS1, PPM1G, LRRFIP1, GMDS, AHSG, DDX23, NAP1L4, MAP1B, FDFT1, USP10, PPIL1, PCOLCE, EIF4A2, AHCY, PHGDH, CHRDL1, ALDH7A1, MCM4, NRP2, NPM3, HSP90B1, RAD23B, DDX1, PPP4R2, EIF3J, DNAJB11, NASP, MAN2A2, CDK1, DDX17, SNRPB, UBFD1, PIN4, RANGAP1, PWP1, NUDT3, FKBP4, UCK2, SHMT2, PSMA6, LYZ, HNRNPM, OTUB1, FSCN1, PTHLH, COL18A1, MAD2L1, SEC23B, RCN1, GAMT, RPS25, CCN2, HCFC1, GCLC, UBE2S, LMCD1, PCNP, ZNF608, HELZ2, CAB39, GPRASP1, RAE1, COPS2, SERPINF1, PSMC6, GDI1, NUDC, TSN, SLIT3, SLC1A5, HEXA, SCFD1, PYGB, SMC1A, ERAP1, SERPINB6, CMPK1, SNRPD2, ANP32A, PGK2, CRKL, GARS1, PCBD1, FAM50A, AK1, RECQL, CCT8, HNRNPUL1, STMN1, PLCH1, B3GAT3, CXCL14, PSMB8, CAVIN2, THOP1, KREMEN1, RARS1, CAST, EPCAM, PRDX5, EXOSC7, EIF2S3, TPT1, HK2, NCKAP1, F11R, EEF2, APOM, UBE2T, DYNC1H1, PABPN1, IPO4, EEA1, PNP, CFB, AFP, U2AF2, PGD, H1-10, KLC1, MBTPS1, PDIA3, AFDN, MTMR2, FKBP9, KIAA1671, CPSF3, C7, CLSTN3, ADAR, CCDC50, GLA, ILKAP, FH, AZGP1, AASDHPPT, GCLM, QDPR, NLN, ARMC2, APOH, RPIA, DCD, DARS1, ANXA1, EIF3L, LIN7C, H2AZ2, EIF2B1, HTRA1, CSDE1, PCBP2, FKBP10, SEPTIN11, KRT13, KRT1, ABCE1, UROD, EPHA4, MAPRE1, PCNA, PSMD2, RRM1, ATIC, TIA1, TXNRD1, SEC31A, WARS1, KARS1, SNRPA1, PTX3, C4A, IARS1, ACAT2, DBNL, LUC7L3, MEGF8, SRC, EDF1, PCOLCE2, PRPF4, PSIP1, LRP6, EIF1, EIF2A, CSTB, RO60, REG1A, SNRPF, ZNF207, CNDP2, PPP6C, CSK, GOT1, TFG, UBE2V2, DDX39A, NUDT4, CIRBP, MAN1A1, SKIC8, HNRNPR, SUB1, RPS2, FTO, UBE2M, SEPTIN2, POGLUT1, PPCS, CAPZA2, HABP2, TSG101, HADH, PFN2, EIF3C, KIFBP, PDLIM1, NUP37, H1-2, PLCG1, KRT77, LOXL2, CRYZ, SPP1, AP1M1, PYM1, EIF3H, HIBCH, EIF2B5, BMP1, OGFOD1, RPL13A, ARFGEF1, HSPG2, CPNE1, BLVRB, ARHGEF12, MAT2B, SUMO2, PBDC1, VSNL1, TPP2, AIFM1, VPS29, DBN1, RPS6, OSBP, SMC2, SMYD5, LGALS3BP, CNTN1, RPS13, IGF1, GTF2I, CLIC4, RAC1, ARPC4, CTPS1, RPL8, BAZ1A, PDCL3, HSPA9, KPNA1, GNPDA2, PGM2L1, CLSTN2, PSAP, SNRPD3, ACLY, SAE1, MLEC, PARP1, MARCKSL1, COPG1, VAC14, FUS, EFNA4, WDR5, ERI3, ABCF1, RSU1, CLEC3B, HNRNPU, NUCLEOLIN, UBLCP1, HMBS, ADK, AKR1A1, UGDH, PAFAH1B2, MAP2, TUBB4B, COPB1, PSMD3, HSPA4L, VPS26A, UCHL5, TPR, SERPINB1, VNN1, RNH1, PSMD8, RTN3, EIF3A, EIF4E, SYNCRIP, KPNB1, NUCB1, HAL, ACTN1, ATP5F1B, GLOD4, YWHAE, PITHD1, MAN2A1, VPS35, SLC31A1, MVD, TBCB, PTPA, CALR, PCYT1A, PGM2, RTN4, TSPYL5, TCOF1, RSL1D1, GRHPR, THSD4, NOP56, ASF1A, RELL1, TUBB2B, UGGT1, SRSF7, RHOA, PSMD9, TSNAX, POLR2E, ACACA, AFM, COL5A1, GPRC5B, RPL18, HMGB3, SORL1, PPP1R2B, SEC24C, LDLR, TPM4, BYSL, SLC39A10, GSN, ATM, CHAF1B, ATP6V1A, QNG1, PPIC, RPL34, PSMB3, KRT9, HGS, ACTN4, AIMP1, GNPDA1, PSAT1, NFYC, PRPSAP1, NMT1, HSPA13, ADD1, GALNT10, PICALM, AP2A1, RPL4, DSG2, COPS6, RAPGEF6, GSS, MCMBP, EPS15L1, DDB1, PCID2, AP2B1, HSPE1, ARFGAP2, SNRNP200, KRT8, PLAA, NRBP1, PAFAH1B3, RPS8, PDCD6, TBL1XR1, GDI2, SUMO1, RBBP4, FASN, ARF3, RPS27A, QPCT, HAGH, MCM3, TOR1AIP1, UBAP2, DEK, HBB, CHGB, PCDH19, PKM, CTSZ, EIF2S1, MSN, CSRP1, SERPINC1, FGFR1, TUBB, GOLM1, PGP, EIF4E2, PSMB5, CCT7, LYPLA1, KRT14, COL3A1, ANXA7, RBMX, UBE2V1, UBE3A, PSMA7, F5, CEP350, SORBS1, THUMPD3, LARS1, CTNNBL1, NOP2, HNRNPA2B1, UGP2, RANBP10, RNASE4, IPO7, GLG1, RPL13, NT5DC1, RCC2, SNRNP70, CD9, CBX1, FRAS1, PRMT3, EIF4H, CTSC, FKBP2, NPC2, CAPZB, ST14, PSPC1, LPP, TIAL1, CA2, DCPS, EIF3D, RPL27, BZW2, RUVBL1, AGL, PPME1, CCT3, RBP4, PABPC1, ITIH4, FAM3C, RPUSD2, BROX, CTPS2, IQCM, FKBP5, NANS, GYG1, TUBB2A, CLSTN1, PTK7, CXCL8, PPIE, SEMA4C, CYFIP1, ACOT7, TOP1, TATDN1, WDR12, DRG1, CASP3, MKI67, P4HB, CCT6A, RBM8A, TSPAN6, GNAS, ACP1, RPS20, IGFBP5, DPP3, RANBP3, RCC1, CSNK2A1, RBM10, CHMP1A, EEF1B2, DCTN1, NELL2, EIF5, H1-5, KRT17, HEXB, SYK, ATRN, CACYBP, EIF3G, CARD14, ACO1, NUDCD1, TOE1, PPP1R7, SNX6, SERPIND1, BZW1, ADAM17, GGH, IQGAP1, SARS1, EIF3E, SCRN1, PSMA5, ENO1, TMOD3, RPS11, G3BP1, A2M, DNM3, EIF3F, TUBA1B, NAXE, PFN1, EIF3B, SPTAN1, XPNPEP1, RPL5, USP7, SPARC, POLR2H, C1QTNF3, GPI, MGAT1, MAN1B1, CLTC, RBBP5, DNM1L, FLYWCH2, DENR, AGO2, IFI30, F2, MARCKS, SLC7A5, EXOSC9, MAPK1, NUMA1, MDH1, USP14, PIN1, TRIM28, PGM1, PDCD6IP, VEGFC, LAMB1, CFI, MAP2K1, RPL18A, HINT1, C5, SERPINB12, DIP2B, IL1R2, AKR1C1, YWHAZ, PSMA3, COL2A1, ENPP2, EIF6, IMPA1, KITLG, ATXN2L, EIF1AD, CRK, SUGT1, CKAP5, HNRNPLL, PUF60, COPS4, GOT2, PTGFRN, P3H1, ISOC1, RAB3C, CCDC43, PRCP, RPL23A, GALNT6, EIF2S2, PRPS1, ROBO1, GLUL, NQO1, THOC3, CLTA, TCERG1, MTREX, HNRNPAB, ADAM10, HNRNPD, COPS5, DYNC1I2, ALDOC, CPPED1, GAA, VBP1, PSPH, CST3, CCT5, CKB, MYL12B
